Paper: PMC13802391
Gene lists read by software from the paper's tables and supplementary files (Rummagene). Names were converted to human gene symbols, whatever the organism studied; row order is not kept.

Column: v1.xml-Table_2-Gene_Name
Genes (5): MTHFD1, FUT2, MMAA, MTHFR, SHMT1
